Paper: PMC6718733
Gene lists read by software from the paper's tables and supplementary files (Rummagene). Names were converted to human gene symbols, whatever the organism studied; row order is not kept.

Column: Data_Sheet_2.csv--Univariate_analysis_in_the_green_module
Caption: regression, and the 230 genes with p-value <0.05 was selected for the advanced analysis (**Supplemental Data 2**)  Click here for additional data file
Genes (428): RBM4B, IL1RAP, CADPS2, ARHGAP33, AK4, ARHGAP29, SPAST, AMOTL2, PKIA, WIPI1, PAQR4, MKNK2, SEC61A2, RNF144A, SIL1, CNTN1, TMEM248, PDGFD, TMEM109, DNAJB1, MYOF, CALHM2, CAST, ANXA1, CHSY1, DGKB, ZNF804A, CHI3L1, B4GALNT1, ZNF43, LRRC8B, C1QL1, SLC67A1, EHD2, OSBPL3, FAM114A1, KCNA6, LRRTM4, BCL7A, GPR17, EMP1, PLPPR1, P2RX7, RPS27L, EPHB1, LDHA, VAX2, FHOD3, PPP4R3B, CITED2, FHL2, FLNA, CDCP1, MCUB, DPF1, IDS, HRH1, LGALS3, CDKN1B, TWSG1, CRIM1, GPR153, ATP2B2, CNN2, PLP2, MANBA, SERPINB6, AHNAK2, PLIN3, STAU2, SUSD4, PFN2, FGF12, GADD45G, PPM1D, IL13RA1, GPC4, TNFRSF14, IQGAP1, DPY19L1, RAB27A, TOX, RNASE4, PLEKHF1, GPSM2, CRTAP, MOXD1, KIF16B, DCX, EMP3, NRXN1, ESYT1, KLHDC3, CRB1, ZNF93, FSD1, ATP1A1, LIF, NEUROD1, PLA2G5, P3H2, SLC12A7, ACTR1A, GSTA4, ZNF22, MICA, DNASE1L1, REEP1, EPHA2, LTBP1, CLIC1, TNFRSF1A, EVL, SIRT1, MYO5C, ZNF510, ZFP37, NADSYN1, PCBP4, CACNG4, MICU1, RSBN1, ANXA4, CYB561, RAB33A, SOX11, COL11A1, PLEKHA4, FNBP1L, ABHD10, LRRC8D, CD44, MACIR, CEMIP, ZNF248, NNMT, DKK1, BMP2, KIAA0040, ARSJ, DNAJB5, EVA1B, NREP, NOD1, PELI1, NCALD, MARCKSL1, NEDD9, TMEM100, ASB13, CYREN, LAMA2, LGALS8, PIEZO1, PIGB, FLRT1, MYO1E, CXXC4, CTNNBIP1, POLD4, GNAI1, JADE3, TNFRSF12A, SYNPO, TRIP10, ERO1A, BMI1, LMNA, ITGA2, CHRNA9, MYT1, ZC4H2, BAX, KCNE4, TIPARP, TSPAN4, TIMP1, YAP1, DENND1A, ITGA3, ALCAM, ECHDC2, DSCAM, SLC1A1, CALCRL, YPEL1, ANKRD6, ERBB3, DNM3, STMN4, GRIK2, SLC16A3, ZNF184, PLS3, CAVIN1, CFH, TNIP1, EYA1, TMBIM1, DNASE2, CYBRD1, MAP3K6, PROM1, ABHD6, RALGPS1, MCFD2, DPP4, CD151, REC8, HSPB1, SLITRK2, CAMSAP1, FKBP9, SLC35F2, SCN3A, RBP1, RDH5, DOCK10, HILPDA, MICALL2, PDPN, TRAPPC2, STAC, CD200, GALNS, PTX3, GMPPA, CXCL14, P4HA2, GUSB, ACSS3, UGT8, GSDMD, CNIH3, ENSA, CBR4, TMEFF1, TMEM185B, MYOT, ITGB5, ZNF711, INSM1, MSN, SLC2A4RG, KIT, ADO, DYNLT3, PTPN4, TXNDC15, CHPF, LPAR4, ELMO1, DNAJC22, GBE1, ZNF253, RASL11B, SORCS3, ASIC4, ADM, PTPRD, ACOX2, CYB5R2, PODXL2, TOX3, FGF9, REXO2, FMOD, ANXA2, ZNF529, SATB1, BHLHE40, UCHL1, MAFF, MYO16, UGP2, MPPED2, GRB10, PALM, GDAP1L1, CPD, KIF21B, HSPA6, PDZRN4, FAH, CARMIL1, ANG, CA12, PLAU, YBX3, MRC2, DTX4, FERMT1, ROR1, TRIP4, MTMR11, MAP2K3, TMEM35A, GNG4, LAMA5, IGFBP6, CSRNP3, KLRC3, DUSP26, STEAP3, EFEMP2, RBPMS, LMO1, SLC39A14, BACE2, UGCG, PDLIM4, PINLYP, AHNAK, SLC44A1, CA10, FZD7, OPCML, PPP1R13L, ACTN1, GNG12, WASF1, CLSTN2, B3GALT2, DUSP8, NPPA, ZNF217, SLC2A10, TGFB1I1, ZBTB18, NOL4, GLB1, CASP7, PDK3, ZNF239, NAMPT, CLCF1, RAMP2, RAB36, NIBAN1, ABCC3, HEXB, TAGLN2, WWTR1, DDX25, ATP10D, NECTIN2, GDF15, CASP8, ZEB2, FZD1, PARP4, HOMER3, PCSK5, PTBP2, SRPX2, SCN1A, LGALS1, PPIC, KCNN4, FZD5, BCAR3, IFT56, CELSR3, PRSS23, KCND2, CEP112, DRAM1, MMP15, PHLDA3, DDB2, DEPP1, DLL3, MAGEH1, SOX3, ITPKC, PYGL, UST, ACP6, PJA1, CUEDC2, KHNYN, NOL3, CHRDL1, CLASP2, BCL3, SLC43A3, RADX, CLEC5A, LTBR, ERBB2, S100A10, TUBB6, UPP1, GNS, SDC4, BAMBI, RAB13, MDFIC, COL9A1, BCAT1, CHST2, TNFSF4, TNFAIP6, MN1, RPRM, RRAS, PPP1R15A, FOSL1, MLLT11, PLAAT1, DET1, PLOD2, ASCL1, SERINC5, SOD2, PIK3R3, ELF4, ZFPM2, SYPL1, SWAP70, MPP2, SOX10, SIRT2, SLC39A8, FAS, LUZP2, NCAM2, DGKI
